Gene lists read by software from the paper's tables and supplementary files (Rummagene). Names were converted to human gene symbols, whatever the organism studied; row order is not kept.

Genes (10): F10, ATP5PF, F8, F5, F7, F3, F9, F2, F11, F12
Column: sj-pdf-3-dhj-10.1177_20552076261490359.pdf-0-Unnamed_0; sj-pdf-4-dhj-10.1177_20552076261490359.pdf-0-Unnamed_0; sj-pdf-4-dhj-10.1177_20552076261490359.pdf-6-Unnamed_0

Genes (5): F9, F8, F10, F11, F12
Column: sj-pdf-3-dhj-10.1177_20552076261490359.pdf-3-F7

Genes (7): ATP5PF, F7, F12, F11, F9, F10, F8
Column: sj-pdf-4-dhj-10.1177_20552076261490359.pdf-2-F5

Paper: PMC13745845
